Source: Rummagene, which extracts columns of genes from supplementary tables. Genes are given as human symbols even where the study used another organism, and not in the table's order.

Genes (6): AKT1, BCL2L1, JAK1, JUN, STAT3, VEGFA
Column: 13020_2023_Article_787.pdf-13-Protein

Paper: PMC10304386
